Source: Rummagene, which extracts columns of genes from supplementary tables. Genes are given as human symbols even where the study used another organism, and not in the table's order.

Genes (451): AAAS ABCA8 ABL1 ACTN4 ADAMTS1 ADAMTS9 ADGRG1 AFDN AFF3 AGO2 AKAP12 ALDH16A1 ALDH18A1 ALG8 ALKBH5 ANGPT2 ANGPTL4 ANP32E ARAF ARHGAP11A ARHGEF40 ARMC1 ASAP1 ASCC2 ASCC3 ASF1A ASL ATP11B AXL BAZ1A BAZ2A BBX BGN BLM BLOC1S6 BMP1 BUB3 C14orf93 C1S CA12 CAD CALD1 CAPG CAPRIN1 CARHSP1 CAV1 CAVIN2 CBFB CBLN1 CBX1 CCDC22 CCND1 CCNF CCNG2 CD93 CDC34 CDC5L CDH23 CDK1 CDK12 CDKN1A CDKN3 CDV3 CEP97 CERK CGGBP1 CHMP1B CISD2 CIT CITED2 CKAP4 CLIC1 CNOT6 COL18A1 COL4A1 COL4A2 COL5A2 COPZ1 COQ8B CPSF2 CPXM2 CREB1 CTNND1 CTPS2 CTSC CTSK CUEDC2 CUX1 CXXC5 DDX17 DDX39A DGKB DNASE1L1 DNMT3B DOT1L DUSP11 DYSF E2F5 E2F8 ECI2 EDNRA EFS EHD2 EHD4 EIF2B2 ELAVL1 ELK3 ELL2 EMP1 EMP2 ENAH ENO1 ENTPD1 ENY2 EPB41 EPHA7 ERCC1 ERG ERRFI1 FAF2 FANCA FAXDC2 FBXO21 FGFRL1 FHL1 FHL2 FHOD1 FKBP10 FLNA FLNC FN1 FNTB FOXK2 FRMD5 FRMD6 FXYD5 FZD3 FZD6 GADD45A GADD45G GCFC2 GCNT2 GDAP2 GEMIN5 GINS1 GINS3 GLCCI1 GMFG GMPPB GMPS GNG11 GTF3C1 GTPBP2 H2AX HBP1 HDLBP HES1 HEXB HIPK2 HMG20B HSPB1 ID4 IER2 IFITM1 IL13RA1 INPP5A IPO5 IPO7 IQGAP1 IQGAP3 ITFG2 ITGA1 ITGB1 ITGB3BP JADE1 KATNAL1 KCNK10 KCNN1 KCTD5 KDM5A KDM6B KIAA0040 KIF18A KIF20A KIF22 KIF23 KIF5B KLC4 KLF10 KLF13 KLF6 KLHL24 LAMA4 LAMB2 LBH LGALS1 LHFPL6 LIMD1 LIMS1 LIX1L LLGL1 LMAN1 LMNA LOX LOXL1 LPAR6 LRRC41 LRRC75A LRRFIP1 LRRFIP2 LTBR MAFF MAMDC2 MAP3K20 MAPKAPK2 MAPRE1 MCL1 MCM2 MCM5 MDFI MDFIC MDM2 METAP2 MKLN1 MLEC MSI2 MTAP MTFP1 MTHFD2 MYBL2 MYH10 MYO9B MYOF NAA50 NCAPD2 NEDD9 NES NFKB1 NKAIN1 NOTCH1 NUF2 NUP214 ORMDL2 OTULINL PABPC4 PAN3 PAPOLA PARD6B PARP4 PARVA PATJ PATL1 PBDC1 PBX3 PCBP4 PCGF2 PDCD4 PDK3 PDLIM1 PDLIM5 PDS5A PHF2 PHF8 PIDD1 PIGM PIH1D1 PKM PLAT PLOD1 PLOD2 PMEPA1 POGK POLB POLG POLR2A PPHLN1 PPM1A PPP1R18 PPP4R1 PPP4R2 PPP4R3A PRC1 PREB PRKD3 PRKDC PROCR PROS1 PRP4K PRPF18 PRPF38B PRSS23 PSIP1 PSMA3 PSMD8 PSME1 PSME4 PTBP1 PTPN21 PTPRF PUM2 PXN RAB27A RAB34 RAB3GAP2 RAD18 RAI14 RARG RASGRP1 RAVER2 RBM15B RBM4 RBM47 RBMS1 RBMS2 RBP1 RBPJ RBX1 REEP4 RHBDL3 RHOBTB3 RIF1 RIOK3 RLIM RNASEH2A RNF114 RNF40 ROCK2 RPS6KA1 RPS6KA3 RRAS RWDD4 RYBP SCARB2 SDC1 SDC4 SEC24D SERINC2 SERP1 SERPING1 SESN3 SGPL1 SHC1 SHROOM3 SKIDA1 SLC1A5 SLC20A1 SLC25A37 SLC2A1 SLC39A1 SLC39A14 SLC39A6 SLC3A2 SLC7A3 SLC7A5 SLC7A6 SLC7A8 SMAD1 SMAD4 SMC5 SMC6 SNRPB SNX1 SNX2 SOX11 SP1 SPDL1 SPINDOC SREK1 SREK1IP1 SRSF4 STC2 STK38L STK40 STT3B SULF2 SUPT4H1 SYNCRIP TACC3 TAF5 TAF6L TAGLN2 TARS1 TCF19 TCOF1 TES TFDP2 TGFB1I1 TGM2 THBD TIGD5 TIMP1 TINF2 TIPARP TLN1 TM4SF1 TMA16 TMEM129 TMEM14C TNFRSF12A TNFRSF1A TNIP1 TNIP2 TNPO1 TNS1 TOR1AIP2 TOX4 TP53 TPBG TRIM33 TRMT10A TSPO TTYH1 TUBB6 TWSG1 UBE2H UBE2Q2 UBE2T UBTD2 UCK2 UNC45A USO1 USP28 UTP15 VASP VCAN VCL VEZF1 VIM VIRMA VRK1 VWF WAPL WDFY2 WIPI1 WLS WWC3 XBP1 XPO1 XRCC5 XRN1 XTBD1 YME1L1 ZBTB44 ZC3H3 ZFP36L1 ZFP36L2 ZNF410 ZNF423 ZNF521 ZNF585A ZYX
Column: 42003_2018_277_MOESM13_ESM.xlsx-ALS_hiI-Gene
Caption: Supplementary Data 11

Genes (392): AAAS ABL1 ACTN4 ADAMTS1 ADAMTS9 ADGRG1 AFF3 AGO2 AKAP12 ALAS2 ALDH18A1 ALG10 ALKBH5 ANGPT2 ANGPTL4 ANKS1A ANP32E ARHGAP11A ARHGEF40 ARID4B ARL6IP5 ASAP1 ASF1A AXL BAZ1A BAZ2A BBX BGN BLM BMP1 BZW1 C1S CAD CALD1 CARHSP1 CBFB CBLL1 CBLN1 CCAR1 CCDC22 CCL2 CCNF CDCA7 CDH23 CDK1 CDKN1A CDKN2C CDKN3 CDV3 CENPK CEP85 CHST10 CITED2 CLIC1 COL18A1 COL4A1 COL4A2 COL5A2 COMMD8 COPZ1 CPSF2 CPXM2 CRB3 CREB1 CREM CRNKL1 CSNK2A2 CTDSP1 CTNNAL1 CTSC CTSZ CUX1 DAPK3 DDX17 DGKB DNASE1L1 DNMT3A DNMT3B E2F5 EAPP ECI2 ECT2 EDNRA ELK3 ELMOD2 EMP1 EMP3 ENAH ENTPD1 ENY2 EPB41 ERCC1 ERI1 EXOC5 EYA3 EZH2 FANCA FAXDC2 FEN1 FGFRL1 FHL1 FHL2 FHOD1 FKBP5 FLNA FLNC FN1 FNTB FOXO4 FRMD5 FRMD6 FZD3 FZD6 FZD8 GADD45A GADD45G GALNT2 GCNT1 GCNT2 GEMIN5 GET4 GINS1 GINS3 GLMP GMFG GMPPB GMPS GNG11 GTF3C1 H3C7 HES1 HILPDA HIPK2 HMG20B HMGCL HS2ST1 HSPB1 ID4 IL13RA1 INIP INTS11 IPO5 IPO7 IQGAP1 IQGAP3 ITGB1 ITGB3BP JADE1 KATNAL1 KCNK10 KCNN1 KCTD14 KDM1A KDM5A KDM6B KIAA0040 KIF23 KLC4 KLF10 KLF6 LAMA4 LAMB2 LBH LGALS1 LHFPL6 LIMD1 LIMK1 LIMS1 LMNA LOXL1 LPAR6 LRRFIP1 LRRFIP2 LTBR LYAR MAD2L1 MAFF MAMDC2 MAP2K3 MAP3K20 MAPK6 MAPKAP1 MAPKAPK2 MAPKAPK3 MAPRE1 MCL1 MCM2 MCM5 MCM7 MDFIC MDM2 MFAP4 MKLN1 MRPL44 MRPL45 MSI2 MTAP MTFP1 MTHFD2 MYBL2 MYD88 MYH10 MYO9B MYOF NAA15 NAA50 NAB1 NCAPD2 NEDD9 NES NEU1 NFE2L2 NFKB2 NIBAN2 NIFK NOTCH1 NSD2 NSMCE4A NUF2 NUP155 NXPH4 ORC3 OTULINL PAFAH1B2 PAPOLA PARVA PATJ PBX3 PCBP4 PCGF2 PCNA PDCD4 PDCL PDK3 PDLIM5 PDS5A PHF2 PIDD1 PKM PLIN2 PLOD1 PLOD2 PMEPA1 POLB PPHLN1 PPM1A PPP4R1 PPP4R2 PRC1 PRKD2 PRKDC PROCR PRP4K PRPF18 PRPF38B PRSS23 PRTFDC1 PSIP1 PSMA3 PSMD5 PSMD6 PSMD8 PTBP1 PTPN21 PTPRF PXN RAB27A RAB3GAP2 RAD18 RAI14 RARG RASGRP1 RBBP5 RBL1 RBM15B RBM38 RBM4 RBM47 RBMS1 RBMS2 RBPJ REEP4 RHBDL3 RHOBTB3 RIF1 RNF114 RNF40 ROCK2 RPS6KA1 RPS6KA3 RRAS RYBP SAXO6 SCARB2 SCLT1 SDC1 SDC4 SDE2 SERP1 SERPING1 SESN3 SF3A1 SGPL1 SHB SHC1 SHROOM3 SLC1A5 SLC25A37 SLC2A1 SLC39A1 SLC3A2 SLC47A1 SLC7A3 SLC7A5 SLC7A8 SMG8 SNX1 SOX11 SP1 SPC25 SPDL1 SPINDOC SREK1 SRSF4 STAG2 STC2 STK38L STK40 STT3B SULF2 SUPT4H1 SYDE1 SYNCRIP TACC3 TAF5 TES TGFB1I1 THG1L TIFA TIMP1 TLN1 TMA16 TMEM129 TMEM39A TNFRSF12A TNFRSF1A TNIP2 TNPO1 TNS1 TOX4 TP53 TPBG TSPAN6 TSPO TTC9C TTF2 TUBB6 TXNRD1 TYMS UBE2H UBE2T UCK2 UNC45A URB2 USO1 USP28 USP6NL VAMP5 VASP VCAN VEZF1 VIM VIRMA VRK1 WIPI1 WLS WWC3 XBP1 XPO4 XRCC5 XTBD1 YME1L1 ZBTB44 ZC3H3 ZDHHC3 ZFP36L1 ZFP36L2 ZNF410 ZNF423 ZNF521 ZNF585A ZNF646
Column: 42003_2018_277_MOESM13_ESM.xlsx-ALZ_hiI-Gene
Caption: Supplementary Data 11

Genes (149): ABL1 ADAMTS9 ADGRG1 AFF3 AGO2 ALKBH4 ANGPTL4 ANPEP ARID4B ASAP1 ASCC2 ASL BBX BLOC1S6 CARHSP1 CASP6 CBFB CBLL1 CCDC91 CDCA7 CDH23 CDKN1A CDKN2C CENPM CISD2 CIT CITED2 CLIC1 COL4A1 CPNE3 CRB3 CREB1 CUX1 EFS EMP1 EMP3 FBXL12 FGFRL1 FHL2 FNTB FOXO4 FZD8 GADD45G GINS4 GLMP GMNN HIPK2 HMG20B HSF2 HSPB1 INPP5A IPO5 ITGB1 JADE1 KCNK10 KIAA0319L KIF20A L3MBTL3 LAMA4 LBH LIMK1 LIMS1 MAP2K3 MAP3K20 MAPKAPK3 MAPRE1 MCL1 MLEC MSI2 MYOF NAB1 NEDD9 NES NEU1 NFE2L2 NIBAN2 NUDT5 NUF2 NUP155 PAPOLA PARP4 PBX3 PCBP4 PCGF2 PDK3 PDLIM1 PIDD1 PKM PLIN2 PLOD1 PLOD2 PMEPA1 POLB PPHLN1 PPP4R2 PRC1 PRPF38B PTBP1 PTPRF RAB27A RBMS1 RHBDL3 RIF1 RMND5B RUFY1 SCLT1 SDC1 SERP1 SHC1 SLC39A1 SLC7A6 SLC7A8 SMAD1 SMAD2 SMARCA5 SNRPB SREK1IP1 STAG2 STK40 SUPT16H SYNCRIP TAGLN2 TCOF1 TES TGM2 THBD TIGD5 TIMP1 TM4SF1 TNFRSF1A TNPO1 TOR1AIP2 TP53 TRMT10A TSPO TTC9C TTYH1 TUBB6 UBE2D3 UBE2G1 VCAN VIM WDR36 WDR41 WLS XPO1 ZFP36L1 ZNF367 ZNF521
Column: 42003_2018_277_MOESM13_ESM.xlsx-ASD_hiI-Gene
Caption: Supplementary Data 11

Genes (124): ABL1 ADGRG1 ANGPT2 ANGPTL4 ARAF ARHGEF40 ARID4B ARL6IP5 ARMC1 ARPP19 ASAP1 ASCC2 BAZ1A BMP1 BUB3 CA12 CALD1 CCDC91 CCL2 CCNG2 CDKN1A CDKN2C CITED2 CMTM6 CPNE3 CREB1 CRKL CXXC5 DDX56 DOT1L EAPP EMP1 EMP3 EPRS1 ERRFI1 FBXO21 FHL1 FKBP5 FLNA FNTB FZD3 GADD45G GMNN HES1 HIPK2 HSPB1 ID4 INTS11 IPO5 IPO7 KCNK10 KCTD5 KLF10 LAMB2 LAS1L LIMS1 LMNA LOXL1 LPAR6 LTBR MAPKAPK2 MAPKAPK3 MDFI MFAP4 MTHFD2 MYH10 NES NSD2 PDK3 PLOD2 PPM1A PROS1 PSIP1 PSMA3 PTBP1 PUM2 QPRT RAB27A RAB3GAP2 RARG RASGRP1 RBBP5 RBP1 RHOBTB3 RIOK3 RPS6KA3 SCARB2 SDC4 SGPL1 SHB SLC39A6 SLC3A2 SMNDC1 SNRPB SNX2 SOX11 SREK1IP1 STAG2 STK38L SYNCRIP TACC3 TBC1D15 TGM2 TIMP1 TIPARP TNFRSF12A TNFRSF1A TNPO1 TNS1 TRIM33 TTYH1 TUBB6 UBE2D3 UBE2G1 UCK2 USO1 VCL VIM VRK1 WDR41 YME1L1 ZFAND3 ZFP36L1 ZFP36L2
Column: 42003_2018_277_MOESM13_ESM.xlsx-BPD_hiI-Gene
Caption: Supplementary Data 11

Genes (401): ABCA8 ABL1 ADAMTS1 ADAMTS9 AFDN AGO2 AKAP12 ALAS2 ALKBH5 ANGPT2 ANGPTL4 ANP32E ANPEP ARAF ARHGEF40 ARID4B ARL6IP5 ARPP19 ASCC3 ASF1A ASL ATP11B AXL BAZ1A BBX BCL10 BGN BLM BLOC1S6 BMP1 BNIP2 BRMS1 BZW1 C19orf53 C1S CA12 CALD1 CAPG CASP6 CASP7 CAV1 CBFB CBLN1 CCDC22 CCDC91 CCND1 CCNF CCNG2 CD93 CDC34 CDH23 CDK2AP1 CDT1 CEP97 CGGBP1 CHMP1B CHST10 CITED2 CKAP4 CLIC1 CMTM6 CNOT6 COL4A1 COL4A2 COL5A2 COMMD8 CPSF2 CPXM2 CRABP2 CREB1 CRNKL1 CTDSP1 CTNND1 CTPS2 CTSC CTSK CTSZ CUEDC2 CXXC5 DAPK3 DDX17 DDX39A DDX56 DNMT3B DOT1L DRG2 DYSF ECT2 EDNRA EHD2 EHD4 ELL2 ELMOD2 EMP1 EMP2 EMP3 ENAH ENO1 EPB41 EPRS1 ERCC1 ERG EXOC5 EXOSC9 EYA3 FAF2 FAXDC2 FBL FBXL12 FBXO21 FGFRL1 FHL1 FHL2 FKBP10 FKBP5 FN1 FNTB FOXK2 FOXO4 FRMD5 FRMD6 FXYD5 FZD3 FZD6 FZD8 GADD45A GADD45G GCNT1 GCNT2 GET4 GINS3 GINS4 GLCCI1 GMFG GMPS GNG11 GTF3C1 H2AX HBP1 HILPDA HIPK2 HMG20B HS2ST1 HSPB1 ID4 IER2 IFITM1 INCENP INHBB INPP5A INTS11 IPO5 IPO7 IQGAP3 ITGA1 ITGB1 ITGB3BP JADE1 KATNAL1 KCNK10 KCNN1 KCTD14 KCTD5 KDM5A KDM5B KDM6B KIF18A KIF5B KLC4 KLF10 KLF6 KLHL24 LAMA4 LAMB2 LAS1L LBH LCA5 LGALS1 LHFPL6 LIMD1 LIX1L LLGL1 LMAN1 LMAN2 LMNA LOX LOXL1 LPAR6 LRRC75A LRRFIP1 LRRFIP2 LTBR LYAR MAD2L1 MAD2L2 MAFF MAMDC2 MAP2K3 MAP3K20 MAPK6 MAPKAPK2 MAPKAPK3 MCL1 MCM2 MDFIC MDM2 METAP2 MFAP4 MKLN1 MND1 MRPL51 MSI2 MTFP1 MTHFD2 MVB12A MYOF NAA50 NAB1 NEDD9 NFE2L2 NFKB1 NFKB2 NFKBIB NIFK NKAIN1 NPAT NSD2 NSMCE2 NSUN4 NUP155 NXPH4 ORC3 OTULINL PAFAH1B2 PAPOLA PARD6B PARP4 PARVA PATL1 PBX3 PCBP3 PCBP4 PDCD4 PDCL PDK3 PDLIM5 PDS5A PIDD1 PIGM PIH1D1 PLAT PLOD1 PLOD2 PMEPA1 POGLUT2 POLE3 POLG PPHLN1 PPM1A PPP4R1 PPP4R2 PPP4R3A PREB PRKD2 PRKD3 PROCR PRP4K PRPF38B PRSS23 PSIP1 PSMD5 PSME1 PSME4 PTBP1 PTP4A1 PTPN12 PTPN21 PTPRF PXN QPRT RAB32 RAB3GAP2 RAI14 RARG RASGRP1 RBBP5 RBL1 RBM38 RBM4 RBM47 RBMS1 RBMS2 RBP1 RBPJ RBX1 REEP4 RHOBTB3 RIF1 RLIM RNF114 RNF217 ROCK2 RPS6KA1 RPS6KA3 RRAS RUFY1 RWDD4 SCARB2 SCLT1 SDC1 SEC24D SESN3 SF3A1 SHC1 SKIDA1 SLC1A5 SLC20A1 SLC2A1 SLC39A1 SLC7A5 SLC7A8 SMAD1 SMAD4 SMARCA5 SMC5 SMC6 SNRPA SNRPB SNX2 SOX11 SP1 SPDL1 SREK1 SREK1IP1 SRSF4 SRSF9 STAG2 STC2 STK38L STT3B SULF2 SUPT16H SYDE1 SYNCRIP TAF5 TARS1 TAX1BP3 TBC1D15 TCOF1 TES TFDP2 TGM2 THG1L TLN1 TMEM170A TMEM39A TNFRSF12A TNFRSF1A TNIP2 TNPO1 TOR1AIP2 TOX4 TP53 TPBG TRH TRIM33 TSPO TTF2 TTYH1 TUBB6 TXLNA UBE2D3 UBE2H UBE2Q2 UNC45A URB2 USO1 USP28 VCAN VCL VIRMA WAPL WDR36 WLS XBP1 XPO1 XPO4 XRCC5 XRN1 XTBD1 YME1L1 ZBTB44 ZFP36L2 ZNF219 ZNF281 ZNF367 ZNF410 ZNF521 ZNF585A ZNF777 ZYX
Column: 42003_2018_277_MOESM13_ESM.xlsx-HD_hiI-Gene
Caption: Supplementary Data 11

Genes (69): ABCA8 ANGPT2 ASF1A BBX BUB3 BZW1 CAPG CAPRIN1 CAVIN2 CCNG2 CDC5L CDV3 CGGBP1 CPNE3 CREB1 CRKL DDX17 DYSF ELL2 ENO1 ENTPD1 ENY2 EPHA7 EXOC5 FAXDC2 FHL1 GADD45A GINS4 HIPK2 ID4 INPP5A ITGB1 KLHL24 LMAN1 LPAR6 LRRFIP1 MAD2L1 MCM5 NAA50 NAB1 PDCD4 PDLIM5 PLOD2 PPM1A PRP4K PTP4A1 PTPN12 RAB3GAP2 RBPJ RIOK3 SCARB2 SERP1 SLC39A6 SOX11 SP1 TIMP1 TIPARP TLN1 TPBG TYMS UBE2D3 UBE2H UBE2T VEZF1 WAPL ZFP36L1 ZFP36L2 ZFR ZNF281
Column: 42003_2018_277_MOESM13_ESM.xlsx-MDD_hiI-Gene
Caption: Supplementary Data 11

Genes (453): ABCA8 ABL1 ACTN4 ADAMTS1 ADAMTS9 ADGRG1 AFDN AFF3 AGO2 AKAP12 ALAS2 ALDH16A1 ALG8 ANGPT2 ANGPTL4 ANKS1A ANP32E ANPEP ARAF ARHGEF40 ARID4B ARL6IP5 ARMC1 ARPP19 ASAP1 ASF1A ASL ATP11B BAZ1A BAZ2A BBX BGN BLM BLOC1S6 BMP1 BNIP2 BRMS1 BUB3 BZW1 C3orf38 CA12 CAD CALD1 CAPRIN1 CARHSP1 CASP6 CASP7 CAV1 CBFB CBLL1 CBLN1 CCAR1 CCDC91 CCL2 CCNF CCNG2 CD93 CDC5L CDCA7 CDH23 CDK1 CDK12 CDK2AP1 CDKN1A CDKN2C CDKN3 CDT1 CDV3 CENPK CEP85 CERK CGGBP1 CHMP1B CHST10 CISD2 CIT CITED2 CKAP4 CLIC1 CMTM6 CNOT11 CNOT6 COL18A1 COL4A2 COMMD8 COPZ1 COQ8B COX16 CPSF2 CRB3 CREB1 CREM CSNK2A2 CTNNAL1 CTNND1 CTPS2 CTSC CTSK CUEDC2 CUX1 CXXC5 DAPK3 DDX17 DDX39A DDX56 DGKB DNASE1L1 DNASE2 DNMT3A DNMT3B DOT1L DRG2 DUSP11 DYRK3 E2F5 E2F6 EAPP EDNRA EFS EHD2 ELAVL1 ELL2 EMP1 EMP2 EMP3 ENAH ENO1 ENTPD1 ENY2 EPB41 EPHA7 EPRS1 ERCC1 ERRFI1 EXOC5 EXOSC9 FAF2 FAM53C FANCA FAXDC2 FBXO10 FBXO21 FEN1 FGFRL1 FHL1 FHL2 FHOD1 FKBP10 FKBP5 FLNA FLNC FNTB FOXK2 FOXO4 FRMD5 FXYD5 FZD3 FZD6 GADD45G GALNT2 GCFC2 GEMIN5 GET4 GINS3 GINS4 GLCCI1 GLMP GMNN GMPPB GTF3C1 H2AX HBP1 HDLBP HES1 HILPDA HIPK2 HMG20B HMGCL HSF2 HSPB1 IFITM1 IL13RA1 INCENP INHBB INPP5A INTS11 IPO5 IPO7 IQGAP1 ITFG2 IWS1 JADE1 KATNAL1 KCNK10 KCNN1 KDM5A KDM5B KDM6B KIF22 KLF6 KLHL24 LAMA4 LAMB2 LAS1L LBH LHFPL6 LIMD1 LIX1L LLGL1 LMAN1 LMAN2 LMNA LOX LOXL1 LPAR6 LRRFIP1 LRRFIP2 LURAP1L LYAR MAFF MAMDC2 MAP2K3 MAP3K20 MAPK6 MAPKAPK2 MAPRE1 MCL1 MCM2 MCM7 MDFIC MDM2 METAP2 MKLN1 MLEC MND1 MPLKIP MRPL44 MSI2 MTAP MYBL2 MYH10 MYO9B MYOF NAA15 NAA50 NCAPD2 NEDD9 NES NFKB1 NFKB2 NIBAN2 NIFK NOTCH1 NPAT NSD2 NUDT5 NUF2 NUP155 NUP214 NXPH4 ORC3 OTULINL PAFAH1B2 PAPOLA PATL1 PAXIP1 PBDC1 PCBP4 PCNA PDCD4 PDCL PDLIM1 PDLIM5 PDS5A PHF2 PHF8 PIDD1 PIGM PLIN2 PLOD1 PLOD2 PMEPA1 POGK POGLUT2 POLE2 POLE3 POLG PPHLN1 PPM1A PPP4R2 PPP4R3A PRC1 PRKD2 PRKDC PROCR PRP4K PRPF18 PRPF38B PRSS23 PSIP1 PSMA3 PSMD5 PSMD8 PTBP1 PTP4A1 PTPRF PUM2 PXN QPRT RAB27A RAB32 RAB34 RAD54L2 RAI14 RASGRP1 RBBP5 RBM15B RBM38 RBM4 RBM47 RBMS1 RBMS2 RBP1 RBPJ RBX1 RHBDL3 RIF1 RIOK3 RLIM RNF114 RNF168 RNF40 RNLS RPS6KA1 RPS6KA3 RRP1B RUFY1 RYBP SCARB2 SCLT1 SDC1 SDE2 SERINC2 SERP1 SERPING1 SESN3 SF3A1 SGPL1 SHC1 SHROOM3 SLC25A37 SLC2A1 SLC39A1 SLC39A6 SLC3A2 SLC47A1 SLC7A3 SLC7A5 SLC7A6 SLC7A8 SMAD1 SMAD2 SMAD4 SMARCA5 SMC6 SMG8 SMNDC1 SNRPB SNX2 SOX11 SP1 SPDL1 SREK1 SREK1IP1 SRSF4 STAG2 STC2 STK38L STT3B SULF2 SUPT4H1 SYDE1 SYNCRIP SYS1 TAF5 TARS1 TAX1BP3 TBC1D15 TCF19 TCOF1 TES TEX30 TGFB1I1 TGM2 TINF2 TLN1 TMEM14C TNFRSF12A TNFRSF1A TNIP1 TNIP2 TNPO1 TNS1 TOR1AIP2 TOX4 TP53 TPBG TRIM33 TSPAN6 TSPO TSTD2 TTF2 TUBB6 TXLNA TYMS UBE2D3 UBE2G1 UBE2H UBE2Q2 UBE2T UBTD2 UCK2 UNC45A USO1 USP38 VASP VCAN VCL VEZF1 VIM VRK1 VWF WAPL WDR36 WDR41 WIPI1 WWC3 XBP1 XPO1 XPO4 XRN1 YME1L1 ZBTB44 ZDHHC3 ZFP36L2 ZNF219 ZNF281 ZNF410 ZNF521 ZNF585A ZNF777 ZW10 ZYX
Column: 42003_2018_277_MOESM13_ESM.xlsx-PD_hiI-Gene
Caption: Supplementary Data 11

Genes (326): ABCA8 ADAMTS9 ADGRG1 AFDN AFF3 AGO2 AKAP12 ALAS2 ALG8 ANGPT2 ANGPTL4 ANP32E ARAF ARHGEF40 ARL6IP5 ARPP19 ASAP1 ASF1A ATP11B BAZ1A BAZ2A BBX BGN BLM BLOC1S6 BMP1 BNIP2 BUB3 BZW1 C1S C3orf38 CA12 CALD1 CAPG CAPRIN1 CARHSP1 CASP7 CAV1 CAVIN2 CBFB CCDC91 CCL2 CCND1 CCNG2 CD93 CDH23 CDKN1A CDKN2C CDKN3 CDV3 CENPK CERK CGGBP1 CHMP1B CISD2 CIT CITED2 CLIC1 CMTM6 COL18A1 COL4A1 COL4A2 COL5A2 CPNE3 CPSF2 CREB1 CRKL CTPS2 CTSC CTSZ CXXC5 DAPK3 DGKB DNMT3B DYSF E2F8 ECT2 EDNRA EFS EHD2 EHD4 ELAVL1 ELL2 EMP1 EMP2 ENAH ENO1 ENTPD1 ENY2 EPB41 EPHA7 EPRS1 ERI1 ERRFI1 EXOC5 EXOSC9 EZH2 FAXDC2 FBXO10 FEN1 FGFRL1 FHL1 FHL2 FHOD1 FKBP10 FKBP5 FNTB FRMD6 FXYD5 FZD6 FZD8 GADD45G GALNT2 GCFC2 GCNT1 GINS4 GLCCI1 GMNN GMPS HES1 HILPDA HIPK2 HS2ST1 HSF2 HSPB1 ID4 IER2 IFITM1 IL13RA1 INHBB INPP5A IPO5 IQGAP1 ITGA1 ITGB3BP JADE1 KATNAL1 KCNK10 KDM1A KDM5A KDM6B KIF20A KLF10 KLF6 KLHL24 L3MBTL3 LAMA4 LAMB2 LBH LHFPL6 LLGL1 LMAN1 LMAN2 LMNA LOXL1 LPAR6 LRRFIP1 LURAP1L MAD2L1 MAFF MAMDC2 MAP2K3 MAP3K20 MAPK6 MAPKAP1 MAPRE1 MCL1 MCM7 MDFIC MDM2 MFAP4 MLEC MRPL44 MSI2 MTFP1 MTHFD2 MYH10 MYOF NAA15 NAA50 NAB1 NCAPD2 NEDD9 NES NFE2L2 NIBAN2 NKAIN1 NOTCH1 NSD2 NSMCE4A NSUN4 NXPH4 ORMDL2 PARD6B PARVA PATJ PBDC1 PBX3 PCBP4 PCGF2 PDCD4 PDK3 PDLIM1 PDLIM5 PDS5A PKM PLIN2 PLOD1 PLOD2 POGK POGLUT2 POLB POLR2A PPM1A PPP4R2 PRC1 PRKD3 PRKDC PRP4K PRSS23 PSMA3 PSMD5 PSMD8 PSME4 PTBP1 PTP4A1 PXN RAB3GAP2 RAI14 RASGRP1 RAVER2 RBL1 RBMS1 RBMS2 RBP1 REEP4 RHBDL3 RHOBTB3 RIF1 RIOK3 RLIM RNF40 RPS6KA1 RPS6KA3 SCARB2 SCLT1 SDC4 SERINC2 SESN3 SHB SHC1 SHROOM3 SKIDA1 SLC1A5 SLC25A37 SLC2A1 SLC39A14 SLC39A6 SLC3A2 SLC7A3 SLC7A5 SLC7A8 SMAD1 SMAD2 SMC5 SMG8 SNRPB SNX1 SNX2 SOX11 SP1 SPDL1 STAG2 STC2 SULF2 SUPT16H SYNCRIP TAGLN2 TAX1BP3 TES TFDP2 TGFB1I1 TGM2 TIFA TIMP1 TIPARP TM4SF1 TMEM129 TMEM170A TMEM39A TNFRSF12A TNFRSF1A TNIP1 TNIP2 TNPO1 TNS1 TPBG TSPAN6 TSPO TTYH1 TUBB6 TYMS UBE2D3 UBE2H UBE2T UBTD2 UCK2 USO1 VCAN VIM VWF WDR41 WIPI1 WLS WWC3 XPO1 XRCC5 XTBD1 YME1L1 ZDHHC3 ZFP36L1 ZFP36L2 ZNF281 ZNF423 ZNF521 ZYX
Column: 42003_2018_277_MOESM13_ESM.xlsx-SCZ_hiI-Gene
Caption: Supplementary Data 11

Genes (43): ABHD6 ABI1 ARFGEF1 ASAH1 ATP2B3 B3GALNT1 CLASP2 CLCN4 DOCK10 EEA1 EIF4E3 EPB41L3 ETV1 FRY GABRG2 GAS7 GDAP1 GLS GPR155 GUCY1B1 ITFG1 KCNAB1 LIMCH1 MEF2C MINDY3 NCAM2 NCOA1 NPTN NUDT4 PDIA6 PHYHIP PLCXD2 PRNP PTPRD RUNX1T1 RYR2 SHANK2 SLC22A3 SLCO1A2 SMARCA2 SNAP25 SNRPN STX7
Column: 42003_2018_277_MOESM10_ESM.xlsx-MDD_Bioset_1-GSE54568
Caption: Supplementary Data 8

Genes (39): ASF1A BUB3 BZW1 CAPRIN1 CAVIN2 CCNG2 CDC5L CDV3 CGGBP1 CREB1 CRKL ELL2 ENY2 EPHA7 EXOC5 FHL1 INPP5A ITGB1 KLHL24 LMAN1 LPAR6 LRRFIP1 MAD2L1 NAA50 NAB1 PDCD4 PPM1A PRP4K PTP4A1 RAB3GAP2 RIOK3 SCARB2 SERP1 SLC39A6 UBE2D3 UBE2H UBE2T WAPL ZFR
Column: 42003_2018_277_MOESM10_ESM.xlsx-MDD_Bioset_1-Unnamed_6
Caption: Supplementary Data 8

Genes (19): ABCA2 AKAP19 CAMK4 CMTM5 DCDC2 DOCK10 GPD2 GPR155 GPR37 GRB14 MBP NCAM1 NRXN1 NUDT4 SEMA4D SERINC5 SLCO1A2 SNRPN TMCC3
Column: 42003_2018_277_MOESM10_ESM.xlsx-MDD_Bioset_3-GSE54571
Caption: Supplementary Data 8

Genes (19): ABCA8 BBX CPNE3 DDX17 DYSF ENTPD1 FAXDC2 HIPK2 ITGB1 LPAR6 MCM5 PLOD2 PTPN12 SP1 TLN1 TYMS VEZF1 ZFP36L1 ZFP36L2
Column: 42003_2018_277_MOESM10_ESM.xlsx-MDD_Bioset_3-Unnamed_6
Caption: Supplementary Data 8

Genes (14): ACOT7 DYNC1I1 KIFC2 MBP NAP1L2 PAQR6 PFKM PLAAT3 RAB27B RAP1GAP2 RYR2 SLC32A1 SNCA ZCCHC12
Column: 42003_2018_277_MOESM10_ESM.xlsx-MDD_Bioset_6-GSE54564
Caption: Supplementary Data 8

Genes (11): APOE GPR37 LARP6 MBP PLAAT3 PTPRD SCG3 SEMA4D TMCC3 UNC5C WSB1
Column: 42003_2018_277_MOESM10_ESM.xlsx-MDD_Bioset_9-GSE53987
Caption: Supplementary Data 8

Genes (7): ABCA8 ELL2 ID4 RBPJ SOX11 TYMS ZNF281
Column: 42003_2018_277_MOESM10_ESM.xlsx-MDD_Bioset_9-Unnamed_6
Caption: Supplementary Data 8

Genes (5): EGFR FRA10AC1 GAS7 GLS NDRG2
Column: 42003_2018_277_MOESM10_ESM.xlsx-MDD_Bioset_10-GSE53987
Caption: Supplementary Data 8

Genes (7): CAPG CDV3 ENO1 GINS4 INPP5A PDLIM5 PTPN12
Column: 42003_2018_277_MOESM10_ESM.xlsx-MDD_Bioset_10-Unnamed_6
Caption: Supplementary Data 8

Genes (135): ACAT1 ADAM11 ADAP1 ADGRB3 AGT AIFM3 AJAP1 AKAP19 AKAP5 ALDOC ANKDD1A APC2 APOE ATP2B3 B3GALNT1 BRINP2 CALM1 CALM3 CALY CAMK2B CAMK4 CAMKK2 CAMKV CLASP2 CLSTN1 CLTA CPEB1 CPLX2 CRACDL CSDC2 CYP46A1 DGKE DLG3 DOK6 DPF1 DTNB ELOVL4 EPHA4 FAIM2 FAM168A FN3K FRY GABBR1 GDAP1 GLRA2 GLS2 GNAL GPATCH4 GRIA1 GRIA2 GRIA4 GRINA GRM3 GUCY1B1 HERC3 HPCA HPCAL4 ITFG1 ITPA JAKMIP1 JPH3 KALRN KCNC1 KCNH4 KIF16B KIFC2 LPIN2 MAPT MAST1 MMP24 MTSS1 MTUS2 MYCBP2 NCAM1 NCOA1 NDRG2 NEFL NR3C2 NRGN NRSN1 NRXN2 OLFM1 PAMR1 PCLO PDE2A PGM2L1 PHYHIP PITPNM1 PKD1 PNCK PPP1R14C PPP1R26 PTPRD RAB11FIP4 RAB3A RALYL RAP1GAP2 RAPGEF5 RASD2 RASGEF1A RETREG1 RIMKLA RIOX2 SCN2A SCN4B SCN8A SERINC5 SHANK2 SHTN1 SLC12A5 SLC6A6 SLC9A6 SLCO1C1 SNCA SNCB SORL1 SPRYD4 SRPK2 SSTR2 STMN2 STX7 SULT1A1 SYBU THRA TLCD1 TNIK TRIL TRPM3 TUBB2A VAMP2 WDR47 WSB1 WSB2 ZCCHC12 ZDHHC23
Column: 42003_2018_277_MOESM9_ESM.xlsx-HD_Bioset_1-GSE95343
Caption: Supplementary Data 7

Genes (147): ABCA8 ADAMTS9 AFDN AKAP12 ALDH16A1 ALG8 ARAF ARHGEF40 ARPP19 ASCC2 BAZ1A BLM BMP1 BNIP2 BRMS1 C19orf53 C1S CA12 CASP6 CASP7 CBFB CBLL1 CDK2AP1 CHMP1B CHST14 CITED2 CLIC1 COL5A2 CRABP2 CTDSP1 CTSZ CUEDC2 DDX56 DNMT3B DOT1L DRG2 ECT2 EDNRA EHD2 EHD4 EMP1 EMP2 EMP3 ENO1 EPB41 FBL FBXL12 FBXO21 FKBP10 FOXO4 FRMD5 FRMD6 FZD3 GADD45A GCNT2 HBP1 HDLBP HILPDA HS2ST1 INCENP INTS11 IPO5 IQGAP3 ITGB1 ITGB3BP KATNAL1 KDM5B KDM6B LAMA4 LAMB2 LBH LGALS1 LHFPL6 LMAN2 LMNA LPAR6 LRRFIP2 LYAR MAD2L1 MAFF MAP2K3 MAP3K20 MAPK6 MAPKAP1 MAPKAPK2 MDFIC METAP2 MRPL45 MRPL51 MSI2 MYOF NEU1 NFKB1 NIFK NKAIN1 NSD2 NSMCE2 PABPC4 PARP4 PARVA PBX3 PHF8 PMEPA1 POGK PPHLN1 PROCR PSMA3 PSMD6 PSME1 PTPRF QPRT RAB3GAP2 RARG RASGRP1 RBMS1 RBMS2 RBX1 REEP4 RLIM RRAS RWDD4 SEC24D SHC1 SKIDA1 SLC2A1 SMC6 SOX11 STK38L SULF2 SYDE1 TAF5 TLN1 TMEM14C TMEM39A TNFRSF1A TNIP2 TRH TRIM33 TUBB6 UBE2Q2 USO1 VASP VCL WIPI1 XBP1 YME1L1 ZW10
Column: 42003_2018_277_MOESM9_ESM.xlsx-HD_Bioset_1-Unnamed_6
Caption: Supplementary Data 7

Genes (130): ABLIM3 ACSL4 ADAP1 ADGRB2 ADHFE1 ADRA1D AGT ALCAM APOE ARHGAP20 ARHGEF3 ASIC1 ASTN1 ATP1A2 ATP1B2 ATP2B3 B3GALNT1 BEX1 C1QTNF4 CAMKV CARMIL1 CCDC191 CHRM3 CPNE8 CSAD CTNNA2 CYCS DCLK1 DGAT2 DLK2 DNM1 DOCK9 DOK6 DRC11 DYNC1I1 EFNB3 EIF4E3 ELOVL4 EPB41L3 EPHA4 EXTL1 FAAH FAM110B FGF13 GABBR1 GALNT18 GAS7 GATM GBE1 GPM6A GPR37 GRAMD1C GRB14 GRID1 GRM3 IGFBP5 KCNC1 KIFC2 LENG8 LGI1 LGI4 LIMCH1 LMO3 LRRC23 MAPT MAST1 MDGA2 MLC1 MMP17 MOXD1 MTSS1 NCALD NDRG1 NDRG2 NEFL NRGN NRXN1 NT5E NTM OLFM1 P4HTM PAMR1 PAQR6 PCDH20 PGBD5 PHYHIP PIK3IP1 PKIB PLEKHB1 PLXNA3 PLXNC1 PNCK PPP1R14C PRLR PRNP PRRT1 PTPRD RAB11FIP4 RAP1GAP2 RASGEF1A RBKS RERG REV3L RTN1 RUNX1T1 SCN4B SEC14L2 SEMA6D SEZ6L2 SHANK2 SHTN1 SLC12A5 SLC22A17 SLC24A3 SLC35F2 SLCO1A2 SPEG SPOCK2 STMN2 SULT1A1 SYT6 TMCC3 TMEM80 TRIM14 TSPAN7 TUBA8 UNC5C VAMP2 WSB1 YWHAE
Column: 42003_2018_277_MOESM9_ESM.xlsx-HD_Bioset_2-GSE74201
Caption: Supplementary Data 7

Genes (96): ABCA8 ACTN4 ADAMTS1 ADAMTS9 AFDN AGO2 ANGPTL4 ANPEP AXL BMP1 C14orf93 CA12 CALD1 CAPG CAV1 CCND1 CD93 CITED2 COL4A1 COL4A2 COL5A2 CTSK CTSZ CXXC5 DAPK3 DYSF EDNRA EFS EHD2 EMP1 EMP3 ENAH EPHA7 ERG ERRFI1 FAXDC2 FHL2 FKBP10 FOXO4 FRMD5 FRMD6 FXYD5 FZD8 GADD45G GCNT1 GMFG HSPB1 ID4 IFITM1 INHBB KCNN1 KIF18A KLF10 LAMA4 LBH LGALS1 LRRC75A LRRFIP2 LTBR MAFF MFAP4 MTHFD2 NEDD9 NXPH4 OTULINL PCBP4 PDLIM5 PIDD1 PLAT PROCR PSMD5 PTPN21 QPRT RAI14 RARG RBMS1 RPS6KA3 SDC4 SLC2A1 SLC47A1 SLC7A5 SLC7A8 STC2 TARS1 TAX1BP3 TBC1D15 TES TGM2 TLN1 TNFRSF12A TSPO URB2 VCAN VCL WWC3 ZYX
Column: 42003_2018_277_MOESM9_ESM.xlsx-HD_Bioset_2-Unnamed_6
Caption: Supplementary Data 7

Genes (51): ADCY8 AIFM3 ALDH1L1 APC2 ASTN1 ATP1B2 CALB1 CNR1 CPLX1 CPNE8 CXCL14 DCDC2 DIPK1A DRC11 DZIP1 ECE2 FAM107A FILIP1 GABBR1 GABRG2 GRIA1 GRIA4 GRM1 GRM3 HGSNAT KCNJ6 LGI4 LRFN5 MAST1 MDGA2 NEFL NELL1 NPTX1 NR3C2 NRGN NT5E PIK3IP1 PLEKHB1 PRRT1 RBM24 RERG RUNX1T1 SCAF1 SEMA6D SH3BGR SLC15A2 SLC4A4 SULT1A1 SYT17 TMEM132E TNIK
Column: 42003_2018_277_MOESM9_ESM.xlsx-HD_Bioset_3-GSE64810
Caption: Supplementary Data 7

Genes (40): ADAMTS1 ANGPT2 ANP32E BGN BMP1 CBLN1 CKAP4 COL4A2 COL5A2 EMP1 FAF2 FRMD6 GADD45A GCNT1 GNG11 GTF3C1 ID4 KCNK10 LAMA4 LMNA LOXL1 MAMDC2 MSI2 MTFP1 NAB1 NEDD9 NFKB2 PAFAH1B2 PCBP3 RBBP5 RRAS SESN3 SLC1A5 SLC7A5 STC2 TBC1D15 TCOF1 WLS ZNF367 ZNF777
Column: 42003_2018_277_MOESM9_ESM.xlsx-HD_Bioset_3-Unnamed_6
Caption: Supplementary Data 7

Genes (82): ACAT1 ACSL4 ADD3 APOE ARL3 ASAH1 BID C1orf216 CALB1 CAMKV CARMIL1 CCDC28B CDS1 CHRM3 CNDP2 CNR1 CPNE8 CRYZL1 DCLK1 DGAT2 DOCK9 DSEL EIF4E3 ELMOD1 ESYT3 FILIP1 GAS7 GLS GLS2 GNAL GPATCH4 GPLD1 GPR176 GPR37 GRB14 ITFG1 JPH3 KCNIP2 KCTD1 KIZ LPIN2 LRFN5 MAP4 MINK1 MMP24 MRAP2 NAAA NCOA1 NDUFA12 NKIRAS1 NPTN NRXN1 PCLO PDIA6 PFKM PKIB PLEKHB1 PLXNA2 PLXNA3 PLXNC1 PNKD PPP1R26 PRKCB RAB11FIP4 RAPGEF5 RASA3 RASGEF1A RBKS SCG5 SEMA4D SETD3 SEZ6L2 SHANK2 SLC4A3 SNRPN SORL1 SRPK2 TCEAL1 TMEM80 TRAF3 TRIM14 WSB1
Column: 42003_2018_277_MOESM9_ESM.xlsx-HD_Bioset_4-GSE36233
Caption: Supplementary Data 7

Genes (128): ABL1 AKAP12 ARL6IP5 ASL AXL BAZ1A BBX BLOC1S6 CBFB CLIC1 CMTM6 CRABP2 CREB1 CTPS2 CTSC CXXC5 DDX17 DYSF EHD4 ELMOD2 EMP1 EPB41 EPRS1 ERCC1 EXOC5 FKBP5 FN1 FNTB FOXK2 FRMD5 GCNT1 GINS3 GINS4 GMPS GTF3C1 HILPDA HIPK2 HSPB1 ID4 IFITM1 INTS11 IPO7 ITGB1 ITGB3BP KCNN1 KCTD14 KCTD5 KDM5A KDM6B KLF6 KLHL24 LAMA4 LAMB2 LAS1L LOX LPAR6 LRRFIP2 MAPKAPK3 MCM2 METAP2 MMP19 MND1 MTHFD2 MVB12A NAA50 NSD2 NSUN4 ORC3 OTULINL PAFAH1B2 PCBP4 PDCD4 PDK3 PDLIM5 PIDD1 PIGM POLG PPHLN1 PPP4R3A PREB PRKD2 PRPF38B PSME4 RBM38 RBM4 RBM47 RBMS1 RBP1 RHOBTB3 RNF114 RPS6KA1 RUFY1 SCARB2 SCLT1 SESN3 SF3A1 SLC20A1 SMAD1 SNRPA SNRPB SP1 SREK1IP1 SRSF4 SRSF9 STC2 STK38L SUPT16H SYNCRIP TAF5 TES TFDP2 THG1L TNIP2 TNPO1 TOX4 TP53 TPBG TTF2 TTYH1 UBE2H UNC45A USP28 VCAN XTBD1 ZBTB44 ZFP36L2 ZNF219 ZYX
Column: 42003_2018_277_MOESM9_ESM.xlsx-HD_Bioset_4-Unnamed_6
Caption: Supplementary Data 7

Genes (35): ABLIM3 ADAM11 ADRA1D ANKDD1A CALM3 CAMK4 CAMKK2 COPS7A CRYM DYNC1I1 EGFR ENOPH1 FABP3 FAM107A FGF13 GJB6 GRAMD1C ICA1 ITFG1 ITGB4 MINDY3 NCALD NEFL NRSN2 RERG RHOV RIT2 RTN3 RTN4 SCN3B SCN4B SNAP25 SYT4 TGFB2 TMEM38A
Column: 42003_2018_277_MOESM9_ESM.xlsx-HD_Bioset_6-GSE79666
Caption: Supplementary Data 7

Genes (58): ALAS2 ANGPTL4 ANPEP ARPP19 BAZ1A BCL10 CASP6 CBFB CCDC91 CCNF CCNG2 CDT1 CNOT6 CPXM2 EXOSC9 EYA3 FGFRL1 FKBP5 FZD8 HBP1 INHBB IQGAP3 KDM5B KLHL24 LRRC75A LTBR LYAR MCL1 PAPOLA PARD6B PDLIM5 PLOD1 PLOD2 POGLUT2 PPP4R1 PPP4R3A PRKD3 PRPF38B PTP4A1 PTPN12 PTPN21 PXN RASGRP1 RHOBTB3 RUFY1 SLC1A5 SLC20A1 SMAD1 SMAD4 SMC6 SREK1 TMEM39A TNFRSF1A TNIP2 TPBG TUBB6 TXLNA USP28
Column: 42003_2018_277_MOESM9_ESM.xlsx-HD_Bioset_6-Unnamed_6
Caption: Supplementary Data 7

Genes (162): ABCA2 ABCC8 ABHD12 ABHD8 ABI1 ACSBG1 ACSL4 ADAM11 ADD3 AGAP3 AKAP19 AKAP7 AKIP1 ALCAM ALDH1L1 ALDH2 ANKDD1A ARFGEF1 ARGLU1 ATP1A1 ATP2B3 ATP6AP1 B3GALNT1 B9D1 BCAN BEND6 C1orf216 CALY CAMK2A CAMK2B CAMK2G CAMKV CCDC28B CHN1 CIPC CLASP2 CLTA CMTM5 CNDP2 CNR1 COPS7A CPLX2 CPNE6 CRACDL CRYZL1 CSAD DLG3 DLK2 DNAH2 DOCK10 DRC1 DSEL DTNB DZIP1 ECE2 EEA1 EEPD1 ETFRF1 FAAH FAIM2 FKTN FN3K FRA10AC1 FRY GABBR1 GATM GDA GDAP1 GLRA2 GLS GPATCH4 GPD2 GPLD1 GPM6B GPR176 GRAMD1C GRM4 IBTK ITFG1 ITPA ITSN2 KCNC3 KCNIP2 KIFAP3 KIFC3 KIZ LGALS8 LGI4 LMO7 LRRC23 MAGEE1 MAP7 MAPT MBP MINDY3 MTSS1 MYCBP2 NCDN NCOA1 NDUFB9 NMB NPTN NRGN NRSN1 NTRK2 PDE2A PGM2L1 PHYHIP PITPNM2 PKD1 PNKD PRKCB RAB3A RALGPS2 RAP1GAP RAPGEFL1 RASA3 RBFOX1 RBM24 RBM5 RETREG1 RFT1 RIMKLA RIOX2 RNF19A RNF207 RRAGB RUNX1T1 SEC14L2 SERINC1 SERPINI1 SH3BP5 SHTN1 SLC22A3 SLC25A23 SLC9A6 SMARCA2 SNCA SNRPN SNX14 SPRYD4 SRPK2 SSTR2 STIM2 STMN3 STX7 SYT17 TAMM41 TGFB2 TMEM127 TMEM268 TMEM80 TRAF3 TRPC1 TRPM3 TSLIG3C TTLL7 TUBB2A WDR47 WSB1 ZBTB20 ZBTB4
Column: 42003_2018_277_MOESM9_ESM.xlsx-HD_Bioset_8-GSE45516
Caption: Supplementary Data 7

Genes (296): ADAMTS9 ADGRG1 ALKBH5 ANPEP APLF ARAF ARF6 ARHGEF40 ARID4B ARPP19 ASAP1 ASCC3 ASF1A ATP11B BAZ2A BBX BLOC1S6 BMP1 BNIP2 BRMS1 BUB3 BZW1 C19orf53 C3orf38 CA12 CALD1 CAPRIN1 CARHSP1 CBLN1 CCDC22 CCNF CCNG2 CDC34 CDH23 CEP97 CGGBP1 CHMP1B CHST10 CKAP4 CMTM6 CNOT6 COMMD8 COQ8B CPNE3 CPSF2 CREB1 CRNKL1 CTDSP1 CUEDC2 CXXC5 DAPK3 DDX39A DDX56 DOT1L DRG2 EAPP EHD4 EIF2B2 ELAVL1 ELL2 ELMOD2 EMP3 ENAH ENO1 EPB41 EPRS1 ERCC1 EXOC5 FAXDC2 FBL FBXL12 FBXO21 FHL1 FHL2 FNTB FOXK2 FRMD6 FZD3 FZD6 FZD8 GADD45G GCNT1 GLCCI1 GMPPB GTF3C1 H2AX HBP1 HIPK2 HMG20B HMGCL HS2ST1 HSPB1 IER2 INCENP INPP5A INTS11 IPO5 IPO7 IQGAP1 ITGA1 ITGB1 JADE1 KATNAL1 KCTD14 KCTD5 KDM5A KIF5B KLC4 KLF10 KLHL24 LAS1L LCA5 LIMD1 LIMK1 LIN54 LLGL1 LMAN1 LMAN2 LMNA LPAR6 LRRC41 LRRFIP1 LRRFIP2 LTBR MAD2L1BP MAD2L2 MAFF MAP2K3 MAP3K20 MAPK6 MAPKAPK2 MAPKAPK3 MDFIC MDM2 METAP2 MKLN1 MRPL44 MTFP1 MVB12A MYOF NAA50 NFE2L2 NFKB2 NFKBIB NIFK NPAT NSMCE4A NSUN4 ORC3 ORMDL2 PAFAH1B2 PAN3 PAPOLA PARVA PBX3 PCGF2 PDCD4 PDCL PDLIM5 PDS5A PIH1D1 PLOD2 POLE3 POLR2A PPM1A PPP4R2 PREB PRKD3 PROCR PRP4K PRPF18 PRPF38B PRSS23 PSIP1 PSMD5 PSMD8 PSME1 PSME4 PTBP1 PTPN12 PTPN21 PUM2 RAB27A RAB32 RAB34 RAB3GAP2 RBM15B RBM38 RBM4 RBMS1 RBPJ RBX1 REEP4 RHBDL3 RIF1 RIOK3 RLIM RMND5B RNF114 RNF168 RNF40 ROCK2 RPS6KA1 RPS6KA3 RWDD4 RYBP SCARB2 SCLT1 SDC1 SEC24D SERP1 SF3A1 SGPL1 SLC1A5 SLC39A1 SLC39A6 SLC3A2 SMAD1 SMAD4 SMARCA5 SMC5 SMC6 SMG8 SNRPA SNRPB SNX1 SNX2 SPDL1 SREK1 SREK1IP1 SRSF4 SRSF9 STAG2 STK40 STT3B SYNCRIP SYS1 TAF1 TAF5 TAF6L TAGLN2 TARS1 TAX1BP3 TBC1D15 TFDP2 TIGD5 TINF2 TLN1 TMEM129 TMEM170A TNFRSF12A TNFRSF1A TNIP2 TNPO1 TNS1 TOR1AIP2 TOX4 TP53 TRH TRIM33 TRMT10A TSPO TSTD2 TTC9C TUBB6 TXLNA UBE2D3 UBE2Q2 UCK2 UNC45A URB2 USO1 USP28 USP38 USP6NL VAMP5 VEZF1 VIRMA VWF WAPL WDR36 WDR41 WRAP53 XBP1 XPO1 XPO4 XRCC5 XRN1 YME1L1 ZBTB44 ZC3H3 ZFR ZNF281 ZNF410 ZNF585A ZNF777
Column: 42003_2018_277_MOESM9_ESM.xlsx-HD_Bioset_8-Unnamed_6
Caption: Supplementary Data 7

Paper: PMC6342824 (part 1 of 4)
